Paper: PMC8047144 (part 1 of 2)
Source: Rummagene, which extracts columns of genes from supplementary tables. Genes are given as human symbols even where the study used another organism, and not in the table's order.

Column: Table_1.XLSX-lesser_than_0_66-Gene_Name
Caption: fold change values between MFG-E8_KD and Wild type control cells has been provided in **Supplementary Table 1**  Total combined identified protein and peptide list together with the identification of all ontological information associated in the Uniprot database  Click here for additional data file
Genes (621): ABCA3 ABHD4 ACBD3 ACP6 ACSBG1 ACSM5 ACTR8 ADAMTS4 ADAP1 ADGRE1 ADGRL2 ADPRS ADRB2 ADSS2 AGBL5 AGER AGO1 AHRR AK2 ALAS2 ALDOB ALG9 ALPK2 ALPL ALX1 ANK3 ANKS1A ANXA11 APAF1 APC APMAP APOBEC1 APOBEC2 ARHGEF33 ARHGEF5 ARL6IP4 ARPC2 ASAP3 ASB2 ASPH ASTN1 ASXL2 ATCAY ATG14 ATP13A4 ATP2A3 ATXN1 B3GAT2 BACH2 BARD1 BBS7 BCAR3 BCL11B BCL2L10 BEAN1 BMP1 BTD C14orf39 C1RL C2CD4A C2orf72 C9orf50 CA11 CA3 CAB39L CACTIN CADM2 CARMIL3 CASR CASTOR1 CBLN4 CBX6 CCDC138 CCDC170 CCDC57 CCDC78 CCDC83 CCDC90B CCHCR1 CCSAP CD109 CD2BP2 CD300LB CD86 CDC20B CDC42BPA CDH1 CDH18 CDK5RAP3 CDKL1 CDT1 CEBPE CENPV CEP250 CERS2 CES2 CETN2 CFAP157 CFAP69 CHRNB4 CKAP2L CLIC6 CLOCK CLSTN2 CNDP1 CNN2 CNOT10 CNP CNTLN CNTN1 CNTROB COASY COL5A2 COL9A3 CORO1B CORO6 COX11 CPA5 CPLX4 CPSF2 CRACR2B CRTAM CRYBG1 CSNK2A2 CSPG5 CSRNP2 CTBP1 CTC1 CUL3 CUL5 CWH43 CYLC1 CYP27A1 CYP27B1 CYP46A1 CYSLTR2 DAPL1 DCLK1 DCLK2 DDAH2 DDX11 DDX41 DEK DGKG DGKH DHH DHPS DHX38 DIRAS2 DLG4 DMRTA1 DMWD DNAH11 DNAJB13 DNAJC21 DNAJC25 DOHH DRG2 DSE DTL DYNC2I1 EDAR EEA1 EEF1A2 EFCC1 EIF4ENIF1 EIF5 ELOVL2 ELP3 EML6 ENC1 ENKD1 ENOSF1 EPHA10 EPM2AIP1 EPS8L1 ERMARD ESRRA FAM217B FAM219A FAM222A FAP FASN FBXL18 FBXO39 FBXO9 FCRL5 FDFT1 FERMT2 FKBP15 FLYWCH2 FNDC3B FOSL1 FOXL1 FUBP3 FZD1 GADD45A GAN GARIN1A GBP2 GCK GDI2 GEM GIMAP1 GIPC1 GJA3 GLIS2 GLT1D1 GNPAT GNPDA1 GOLGA2 GON4L GOPC GPAM GPR161 GPR179 GPR31 GPRIN1 GRAP GRK2 GRM2 GSTA4 GZF1 H2AX HAS1 HERC6 HIPK3 HMGCS2 HNRNPDL HNRNPUL2 HOXD11 HPS1 HSPA14 HUNK IARS2 IDH3A IFT81 IGFBP6 IL16 IL21 IL9R ILDR2 IMP4 IMPDH2 INA INPP5B INPP5D IPO7 IRF3 ISCA1 ISL1 ITGA2B ITGAM ITGB7 ITIH2 ITIH5 IVNS1ABP JAKMIP2 KAT2A KBTBD8 KCNH7 KCNK13 KCNT2 KCTD12 KCTD19 KDM1A KIAA2012 KIR3DS1 KLF11 KLF16 KLHDC9 KLHL27 KLK10 KLRC2 KRIT1 KRT32 KRT35 LAMC2 LARP1 LCP1 LIMD1 LMOD2 LMTK3 LOXL2 LRRC14B LRRC18 LRRC25 LRRC32 LRRC36 LRRC41 LTV1 LYPD3 M6PR MAD2L2 MAOA MAP3K1 MAP3K15 MAP3K4 MAPDA MAPK7 MASP2 MCOLN2 MED13 MED26 MEF2B METTL24 MFGE8 MINDY4B MIPOL1 MLH1 MMP27 MOCS1 MORC3 MOSPD2 MPP7 MRPL20 MRPL37 MRTFB MSTN MTA2 MTERF3 MTM1 MTMR9 MTREX MTRF1L MUC15 MXD1 MYBPC2 MYCBPAP MYCT1 MYH14 N4BP2 NBR1 NCAPD2 NCOA2 NCSTN NDE1 NDUFAF6 NEBL NEDD8 NEK10 NEK11 NENF NEUROG1 NF2 NHLRC2 NIFK NKAPL NKD1 NKX6-3 NLRP14 NLRX1 NNT NOTCH2 NR1H4 NR2C1 NRIP1 NSDHL NSUN6 NTN5 NUFIP2 NUP107 NUPR2 OGFR OLA1 OMG OR10A4 OR10A7 OR10J1 OR14C36 OR4C46 OR4K5 OR4N4 ORC4 PABIR1 PADI1 PAGR1 PALM2AKAP2 PAPOLG PCDH10 PCDHB14 PCDHGA7 PDE11A PDE2A PDE3A PDE4C PDK2 PDPK1 PDZD11 PECAM1 PFDN5 PFKP PGLYRP2 PHC3 PHF12 PHF20L1 PHLDB3 PIGQ PIK3CB PIK3R6 PIN4 PIPOX PJVK PKP3 PLA2G7 PLCB3 PLCD1 PLEK2 PLEKHM1 PLEKHS1 PLIN1 PLIN4 PNMA1 PNN PNOC POGK POLD3 POPDC2 PPARGC1A PPIL1 PPM1D PPP1R12B PPP1R26 PPP2R1B PPP2R5D PRDM1 PRELP PRKACA PRKCE PRPF6 PRR19 PSMB1 PSPH PTCHD4 PTGS2 PURB PXMP4 PYROXD2 QKI R3HCC1L RAB28 RAB8A RASA1 RASA3 RAX2 RBFOX3 REXO5 RFLNA RFX5 RFX8 RGN RHEX RHPN1 RIBC2 RIPOR1 RITA1 RLN3 RNF112 RNF220 RP9 RPL36 RPS6KA4 RTN4 RUBCN RUNDC3B RUNX1 RUNX2 RUSF1 S1PR3 SART3 SEC61G SELENBP1 SERHL2 SETD2 SETD9 SF3B2 SGPL1 SGTA SHC3 SHROOM4 SIPA1L1 SIX6 SLC12A6 SLC13A2 SLC14A1 SLC16A4 SLC25A11 SLC28A2 SLC2A10 SLC30A1 SLC38A1 SLC44A1 SLC6A2 SLC7A4 SLC7A8 SLC9C1 SMG1 SMG8 SMO SMOC1 SMURF2 SNAP91 SNW1 SNX17 SOHLH2 SOX8 SPAG17 SPATA32 SPIN4 SPIRE1 SPMAP1 SPOCD1 SPRY1 SRPRA SSBP3 ST6GALNAC6 ST8SIA4 STAB1 STT3A STX16 STX17 STX5 SYNPO SYT1 SYT16 SYTL4 TANGO6 TAX1BP1 TBC1D16 TBC1D22B TBC1D4 TBCB TBCE TBX2 TCEA3 TCEAL4 TCN1 TCP1 TDRD10 TEF TEKT4 TERB1 TESK1 THUMPD2 TIMELESS TINAGL1 TMC5 TMED8 TMEM119 TMEM181 TMEM198 TMEM40 TMEM63A TNFRSF6B TNPO3 TOP2B TP73 TPP1 TRAF2 TRDMT1 TRIM35 TRIML2 TRMT61B TRPM1 TSHZ2 TTC16 TTC5 TTK TUBAL3 TUT1 TWF1 TXLNB UBE2J1 UBE2O UBE3A UBQLN4 UBR1 UBXN1 UCK2 UCN2 UGT2A3 UHRF2 UNC45B UNC93A UPB1 UPK3A UQCC2 UQCRC2 USP50 UTP6 UTY VCF1 VPS39 VRK1 VWCE WASHC4 WDR86 WIZ WRN WWC2 YARS1 YIPF5 YWHAG YWHAQ ZAR1 ZBTB18 ZBTB40 ZC2HC1B ZCWPW1 ZDHHC16 ZFR ZKSCAN4 ZMYM3 ZNF367 ZNF404 ZNF569 ZNF622 ZNF644 ZNF652 ZNF792 ZNF793

Column: Table_1.XLSX-greater_than_1_5-Gene_Name
Genes (851): AASS ABAT ABCC10 ABCG8 ABHD13 ABI2 ABI3 ABTB3 ACADSB ACOD1 ACOX3 ACTL7A ACTR1A ACTR5 ADAM19 ADAMTS10 ADAMTS13 ADAMTS18 ADAMTS2 ADCY4 ADCY5 ADCYAP1 ADORA2A ADPGK ADRA1A AGAP3 AGO3 AGPAT1 AHI1 AJAP1 AK7 AKR1B1 AKT3 ALDH1A3 ALKBH4 ALOX15 AMPD1 AMPD3 ANAPC16 ANGPTL2 ANKAR ANKH ANKIB1 ANKRD22 ANKRD33 ANKRD63 ANO5 APLP2 ARF3 ARFIP2 ARHGAP27 ARHGAP30 ARHGAP4 ARHGAP6 ARHGEF25 ARHGEF3 ARHGEF40 ARHGEF6 ARID3A ARID5B ARL14EP ARSG ART5 ASB10 ASCC2 ASIC3 ASMTL ATOH1 ATOH7 ATP11A ATP13A1 ATP2C2 ATP8A2 AURKB AVEN AZIN2 BAHD1 BAIAP2L2 BAZ2B BBOF1 BBS9 BCS1L BHLHA9 BHMT BICD2 BMP4 BNC1 BOC BOD1L1 BPIFB1 BRINP1 BRWD3 BSX C10orf71 C1orf35 CA9 CACNA1A CACNA1I CACNB3 CAMKK1 CARMIL1 CAV3 CBLB CBX4 CCDC120 CCDC124 CCDC42 CCDC80 CCL21 CCM2L CCNB3 CCNE2 CCT6A CD180 CD82 CDA CDC14B CDC25B CDC42BPG CDC45 CDCA8 CDCP1 CDH2 CDH20 CDK17 CDK5R2 CDK5RAP1 CDK5RAP2 CDKL5 CDKN2AIP CDON CEACAM16 CENPP CEP104 CEP43 CEP76 CFAP276 CFAP44 CFAP92 CFAP97 CHD1L CHERP CHMP7 CHN2 CHP2 CHST13 CHST6 CHST7 CHST8 CHSY3 CIMAP3 CLASRP CLCN7 CLIC2 CLPB CLSPN CLU CNN1 CNPY4 COG4 COL25A1 COL6A1 COX7C CRYBA2 CSF2RA CSNK2A1 CTNNA1 CTNNA2 CTPS1 CTR9 CTSF CTSS CUL1 CYP2E1 CYP2J2 CYP2R1 CYP4V2 CYP4X1 CYP7A1 CYTH3 CYTIP DBF4 DBT DCAF11 DDB2 DDX47 DDX5 DDX50 DEF6 DENND4B DENND6B DEPDC1B DGAT2 DHRS4 DHRS7B DHX8 DMTN DNAH1 DNAJB4 DNAJC28 DNASE2 DOCK11 DPH2 DRC12 DRC7 DRD2 DTNB DUSP1 DUSP6 DUT DYTN EBAG9 ECHS1 ECSIT EDF1 EDN1 EFHD2 EFTUD2 EGFL6 EHD1 EIF2B2 EIF2D EIF3G EIF4E1B ELAC2 ELMOD3 EMD ENTPD1 EOGT EP300 EPDR1 EPHX2 EPOP ERBIN ERI2 ERRFI1 ESS2 ESYT1 EVC EVPL EXOSC6 F8 FAM110B FAM124A FAM167A FAM193A FAM78A FANK1 FAR1 FBLN1 FBXL6 FBXO31 FBXW9 FCGRT FCHO2 FCHSD1 FCHSD2 FER1L5 FGF22 FGF8 FGFBP3 FIRRM FIZ1 FKBP4 FLOT1 FNIP1 FOLH1 FOXK1 FOXO4 FOXRED1 FRMD6 FRS2 FSCN3 FTSJ3 FUBP1 FXYD1 FYB1 FZD5 GABBR1 GABRG1 GABRP GABRR2 GALNT13 GAMT GAREM1 GCKR GCM1 GDF7 GDF9 GGPS1 GGTA1 GLI1 GLS GLS2 GLYR1 GMCL1 GNA11 GNAL GNGT1 GOLM1 GOLM2 GP6 GPAT2 GPAT3 GPD2 GPI GPR135 GPR155 GPR160 GPR162 GPR180 GPR34 GPX3 GRIK3 GRIK5 GRK7 GRM1 GRSF1 GSK3A GSTM4 GSTO1 GSTO2 GTF2F1 GUCY1A1 HACD1 HAUS7 HAX1 HCN1 HDAC7 HDAC8 HDLBP HEPHL1 HES1 HIP1R HIPK2 HJURP HMX1 HNMT HNRNPA3 HNRNPAB HNRNPF HOMER3 HOOK2 HOXA4 HOXD13 HP1BP3 HRK HROB HSCB HSPA1L HSPA2 HYCC1 IFNE IFT22 IGF1 IGF2BP3 IGFBPL1 IKBKG IL17RA IL1R1 IL33R ILK INHBB INPP4B INTS14 INTS5 IPO5 IQGAP3 IQUB IRF1 IRF5 ITGA5 ITGA7 ITM2B JADE2 KASH5 KCND3 KCNJ15 KCNJ9 KCNS1 KCNT1 KCTD7 KHSRP KIF18A KIRREL1 KLF7 KLHDC8A KLHL15 KLHL18 KLHL25 KLHL41 KLHL9 KMT5A KRAS KRI1 KRT20 KRT71 KRT74 KYAT3 LAMA1 LAMA4 LAPTM5 LBR LCK LCLAT1 LCN8 LDHA LENG1 LGALS8 LHX8 LMAN2L LNPEP LPCAT4 LPIN2 LPL LPO LRCH1 LRCH4 LRRC45 LRRC72 LRRIQ4 LRTM2 LYSET LYVE1 MACC1 MAFG MAG MAMLD1 MAN1A2 MAN2A1 MAN2B1 MAN2C1 MAP10 MAP3K13 MAP3K20 MAP3K21 MAP3K6 MARCO MARVELD3 MCF2L2 MCM3 MCM3AP MDGA2 MED7 MICU1 MID1 MIEF1 MINAR1 MLLT3 MMEL1 MOB3B MOCOS MOG MON1A MOV10L1 MRM1 MRM3 MROH2A MRPL10 MRPL22 MRPL23 MRPL3 MRPL50 MRPS22 MRPS34 MSANTD4 MTA3 MTMR7 MTO1 MTREX MUC19 MXD4 MYBL1 MYL10 MYMK MYOF MYOZ2 MYPOP NADK NADK2 NAP1L4 NBEAL1 NCKAP5L NCOA6 NDRG1 NEDD4 NEDD4L NEMP1 NETO2 NEUROD2 NHLH2 NIBAN2 NKAP NKPD1 NLRC3 NOB1 NPC1L1 NRG1 NSUN2 NTF3 NUBP1 NUF2 NUP54 NXF2 OGDHL OLFML3 OPRD1 OR10AG1 OR4D5 OR4Q3 OR51T1 OR6N2 OR9G9 OSBPL10 OSGEP OTX2 OVCH1 OVGP1 OXCT2 P2RX7 P4HA2 PAK4 PAK5 PAN2 PAQR8 PARP10 PAX2 PAXBP1 PBK PCBP1 PCMTD2 PCYT2 PDCD11 PDCD4 PDGFD PDPR PDXP PER1 PEX11B PEX5 PHEX PHF24 PI16 PICALM PIGR PIM2 PITPNM1 PLA2R1 PLEKHH2 PLTP PMFBP1 PMPCB PMS1 PNKP POLE4 POLN POLR1D POLR3B POU2F1 POU3F4 PPP1R13L PPP1R15A PPP1R3E PRC1 PRDM15 PRDM5 PRIMPOL PRKAA1 PRKAG3 PRKCSH PRKD3 PRPF31 PRPF39 PRPF8 PRPH PRR15L PSD3 PTPN2 PTPRA PTPRS PWWP2B PXN PYROXD1 QRFP RAB35 RAB39B RAB3D RAB8B RAD51D RAD54L RAMP1 RAPSN RASD1 RASGEF1B RASGRP4 RASIP1 RASSF5 RBFA RBM39 RBM7 RBMX2 RBPJ RBSN RCOR2 REN RFWD3 RFX4 RGL3 RGS6 RGS7 RHOBTB1 RIGI RIMBP3B RING1 RIOK3 RIPK1 RLF RNASEH1 RNF130 RNF157 RNF170 RNF187 RNF2 RNF215 RNF41 RNF8 RNPEPL1 RNPS1 RPL7 RPS6 RRM2 RS1 RSU1 RUVBL2 S1PR1 SAXO2 SBK2 SCD5 SCNM1 SCNN1D SCNN1G SDF4 SDHAF1 SDHAF2 SEC14L4 SEC62 SEMA4G SEMA5A SERGEF SERINC3 SERPIND1 SETDB1 SF1 SF3B4 SH3BP5L SH3D19 SHPRH SHROOM1 SKI SKIC2 SLA SLC11A1 SLC12A2 SLC16A13 SLC16A2 SLC1A3 SLC22A11 SLC22A12 SLC25A39 SLC26A7 SLC27A1 SLC30A5 SLC35D2 SLC35F3 SLC37A3 SLC39A1 SLC43A2 SLC44A2 SLC45A1 SLC46A1 SLC6A11 SLC7A6OS SLC9A4 SLITRK3 SMG7 SMIM19 SMYD3 SNRPN SNX12 SNX22 SNX25 SOAT1 SOCS2 SPAM1 SPATA1 SPATC1 SPI1 SPTLC2 SQLE SREK1 SRF SRFBP1 ST6GAL1 ST6GALNAC2 STARD7 STK38 STMN1 STRBP STRN4 STS SUDS3 SUGT1 SUN2 SUSD4 SV2B SYCP2L SYDE1 SYN1 TACC3 TADA1 TANK TAS1R2 TBC1D10C TBC1D23 TBC1D9B TBX6 TCAP TCEA2 TCEANC2 TCHP TCL1B TDRD7 TERF2IP TFE3 TGFB2 TGFBR2 TGM6 THAP7 THAP9 THBS4 THOC2 THTPA TIAM1 TIPIN TK2 TKFC TLK2 TLL1 TLR8 TMCO1 TMEFF2 TMEM117 TMEM248 TMEM38A TMEM79 TMEM82 TMPPE TMPRSS11A TMPRSS3 TMTC2 TNNI3 TNNI3K TOR1A TOR4A TRAFD1 TRHDE TRIM10 TRIM2 TRIM31 TRIM40 TRIM72 TRMT5 TRPC4 TRPC7 TRPV3 TSHZ1 TSSK6 TTPA TUBB1 TUBB6 TUBGCP5 TXN2 TXNDC11 TXNDC16 TYW1 UBE2I UBE2Q2 UBE4A UEVLD UFC1 UNC5A USP15 USP22 USP5 VAMP7 VASH1 VASH2 VEZF1 VEZT VNN2 VPS13C VPS35L VPS45 VPS72 VPS8 WBP2 WDR19 WDR20 WDR73 WHAMM WNT10A WNT16 WNT5A WNT5B WNT7A WNT8A WSB2 XKR8 XRN2 YJU2B YRDC ZBTB26 ZBTB4 ZBTB5 ZC3H12D ZCCHC14 ZCRB1 ZDHHC20 ZFHX4 ZFPL1 ZGPAT ZKSCAN8 ZNF132 ZNF134 ZNF169 ZNF217 ZNF233 ZNF239 ZNF280D ZNF318 ZNF331 ZNF408 ZNF438 ZNF609 ZNF697 ZNF804B ZNF862 ZP2 ZP3 ZSCAN21 ZSCAN26

Column: Table_1.XLSX-Channels_proteins-Gene_Name
Genes (58): CACNA1A CACNA1B CACNA1C CACNA1D CACNA1E CACNA1G CACNA1I CACNB2 CACNB3 CACNG1 CACNG3 CACNG8 CATSPERD CLCN1 CLCN2 CLCN6 CLIC2 CLIC6 CNGA2 CNGA3 CNGB1 KCNA4 KCNAB1 KCNAB3 KCNB2 KCND1 KCNH1 KCNJ12 KCNJ3 KCNK17 KCNMA1 KCNQ3 KCNRG KCNU1 LRRC8C PIEZO1 PIEZO2 SCN10A SCN1A SCN2A SCN3A SCN4B SCN7A SCN9A SCNM1 SCNN1A SCNN1B SCNN1G TMC2 TMC3 TMC5 TMC7 TMEM38A TRPC1 TRPC3 TRPC4 TRPV2 VDAC3

Column: Table_9.XLSX-Sheet1-Gene_Name
Caption: different anti-apoptotic class proteins or lower expression of caspase proteins fold change was perceived (**Supplementary Table 9**)  The information for the identified DEPs associated with apoptosis activity in the proteomics dataset  Click here for additional data file
Genes (5): APAF1 BAX CAAP1 CASP2 CASP8AP2

Column: Table_7.XLSX-Sheet1-Targets_of_Transcription_factors_identified_associated_proteins_in_MFGE8_dowstream_signaling
Caption: 30 unique targets, and ZNF652 (232 total, 75.5% commonly regulated, 57 unique targets) (see **Supplementary Table 7**)  The determined information for the targets of TFs identified associated proteins in MFGE8 downstream signaling  Click here for additional data file
Genes (73): ADCYAP1 AKT3 ARHGAP6 ATXN1 BACH2 BAHD1 BAZ2B BMP4 BOC BSX CBX4 CD109 CDH18 CHN2 CSNK2A1 CTNNA2 DCAF11 EDAR ENC1 FGFBP3 FOXF2 FRMD6 FRS2 GALNT13 GON4L GRIK3 HIPK3 HNRNPF IFNE IGF2BP3 IL21 ISCA1 KCND3 KCNJ15 KLF7 MAP3K20 MID1 MTRF1L MYOZ2 N4BP2 NDRG1 NEDD4 OR10J1 PDPR PER1 PPM1D PPP1R12B PRDM1 PSD3 RASD1 RASGEF1B RFX8 RHOBTB1 RIBC2 SEMA4G SERINC3 SLC12A6 SLC13A2 SLC16A2 SLC7A8 SNAP91 SPAM1 STX16 TIAM1 TMTC2 TRPC4 UHRF2 UQCRC2 WNT5A XRN2 ZFHX4 ZNF438 ZSCAN21

Column: Table_7.XLSX-Sheet1-Unnamed_2
Genes (77): ABI2 AGBL5 AHI1 ARHGEF3 ARHGEF40 ARID3A ATXN1 CBX4 CCDC57 CDC14B CDH1 CDK5RAP2 CDT1 CLU CYP27A1 CYP4V2 DCAF11 DEK DGAT2 DUSP1 DUSP6 EBAG9 ELOVL2 ENC1 ERRFI1 FBXO31 FERMT2 FLOT1 FZD5 GAMT GOLM1 GSTO1 HDAC2 HES1 HNMT HRK IGF2BP3 IL1R1 IRF1 ITIH2 KLF16 MAP3K20 NADK NBR1 NDE1 NEDD4L NEK10 NKD1 NR1H4 PAQR8 PDCD4 PPP1R3E PXMP4 QKI RIPK1 RRM2 RTN4 SKI SLC6A11 SNX25 SOCS2 STX16 TBC1D16 TBC1D4 TBX2 TDRD7 TGFBR2 TINAGL1 TLK2 TMEM181 TRIM40 TUBB1 TXNDC11 VEZF1 WBP2 ZNF217 ZNF367

Column: Table_7.XLSX-Sheet1-Unnamed_3
Genes (112): ACOX3 ANK3 ANKRD22 APAF1 ARHGAP27 ARHGEF6 ARID3A ARID5B ATP2A3 ATXN1 BACH2 BCAR3 BMP4 BTD CBX4 CCNE2 CDH1 CDK5RAP2 CHST7 CLU CNP CTSF CYP4X1 DCAF11 DCLK2 DEK DHX8 DNAJC25 DUSP6 EDAR EDN1 ESRRA EVPL FAM167A FBXL18 FBXO31 FCHO2 FDFT1 FER1L5 FOXA1 GEM GJA3 GNPAT GOLM1 GPR160 HES1 HNRNPF IARS2 IGF1 INHBB KAT2A KCNJ15 KLF7 KLHL15 KLHL18 LCLAT1 LGALS8 LNPEP LRRC36 MACC1 MAP3K13 MID1 MOCS1 MPP7 MXD4 NBR1 NCKAP5L NDRG1 NEBL NEDD4L NEK11 NIBAN2 NKAP PAQR8 PER1 PLEKHH2 PPP1R15A PRR15L RAB8B RGS7 RHOBTB1 RIBC2 RNF130 RUNX1 SELENBP1 SERINC3 SLA SLC12A6 SLC38A1 SLC39A1 SPIN4 SPRY1 SPTLC2 ST6GALNAC2 SYNPO TANK TBC1D16 TBC1D22B TCL1B TGFB2 TMTC2 TPP1 TRIM31 TYW1 UBXN1 UEVLD WDR20 ZDHHC16 ZNF233 ZNF239 ZNF408 ZNF644

Column: Table_7.XLSX-Sheet1-Unnamed_4
Genes (60): AHI1 AKR1B1 ANKRD33 ARID5B ATXN1 CAV3 CCDC124 CD109 CDH2 CDKL5 CDKN2AIP CLPB CLU CNN1 CPA5 DNAJC25 ECSIT EEF1A2 ENC1 FOSL1 GBP2 GCK GOLM1 HIP1R HIPK2 HYCC1 IGF1 IQUB JUN KCTD7 KLF7 KLHL41 LRRC25 MON1A NLRX1 NRG1 P2RX7 PADI1 PAQR8 PDE2A PLEKHM1 PLTP RTN4 RUNX1 RUNX2 SERPIND1 SYNPO TFE3 TGFBR2 TLK2 TMC5 TMEM40 TMPRSS3 TRIM2 TRIML2 USP15 WSB2 YWHAG YWHAQ ZP3

Column: Table_7.XLSX-Sheet1-Unnamed_5
Genes (140): ADCY4 ADORA2A ALPK2 ASTN1 ASXL2 BACH2 BAHD1 BAZ2B BCL11B BHLHA9 BMP1 BMP4 BSX C14orf39 CACNB3 CBX4 CD82 CD86 CDC20B CDH18 CDK17 CDON CDT1 CEACAM16 CHST8 CHSY3 CLOCK CLSPN CNTLN CORO6 CYP4X1 DAPL1 DGKG DRD2 DTL DUSP6 DUT ECSIT EHD1 EPDR1 FAM124A FAR1 FIZ1 FNDC3B FZD5 GABRP GJA3 GPAT2 GPD2 GPR155 GRIK3 GRM1 GSK3A HES1 HIPK3 HNRNPA3 HOXA4 HOXD13 HSPA2 IDH3A IFNE IGF2BP3 INPP4B IRF1 IRF5 ISL1 JAKMIP2 KCNJ15 KCNT2 KLHL15 LAPTM5 LCLAT1 LCP1 LHX8 LNPEP LPCAT4 LRCH4 MAG MAN1A2 MAP3K20 MCM3 MID1 NCOA2 NDE1 NEDD4L NEUROG1 NHLRC2 NOTCH2 NRG1 NRIP1 NUFIP2 PAK4 PAN2 PAX2 PCDH10 PDPR PGLYRP2 POPDC2 PRDM1 PRKCE RAB35 RASSF5 RBPJ RFX8 RGS7 RHOBTB1 RRM2 RUNX2 SEMA5A SH3D19 SIX6 SLC1A3 SLC38A1 SLC39A1 SLITRK3 SMG7 SMOC1 SOCS2 SSBP3 SYNPO SYT1 TFDP3 THOC2 THTPA THUMPD2 TRHDE TRPC4 TSHZ2 TXLNB UHRF2 VRK1 WDR86 WNT10A WNT5A YWHAQ ZCWPW1 ZFHX4 ZNF367 ZNF644 ZSCAN21

Column: Table_7.XLSX-Sheet1-Unnamed_6
Genes (221): AASS ABI3 ADAMTS2 ADORA2A ADRB2 AGBL5 AKT3 ALG9 ALPK2 ALX1 AMPD3 ANAPC16 ANK3 ANKH ANO5 APC ARHGAP4 ARHGAP6 ARHGEF25 ARID5B ART5 ATP8A2 ATXN1 BACH2 BARD1 BAZ2B BCAR3 BCL11B BMP4 C10orf71 CA9 CAB39L CADM2 CAMKK1 CBLB CCDC80 CD180 CD82 CDC14B CDC25B CDH18 CDK17 CDKL5 CDKN2AIP CDON CHD2 CHN2 CHST8 CNTN1 COL25A1 CPA5 CSRNP2 CTNNA2 CYP2R1 DAPL1 DCLK2 DRD2 DUSP6 DUT EDAR EFHD2 EGFL6 ENC1 ESRRA FAM110B FANK1 FAR1 FERMT2 FRMD6 FRS2 GADD45A GALNT13 GNAL GNPAT GPR155 GPR161 GRIK3 GRM2 HCN1 HIPK2 HIPK3 HNRNPAB HOXA4 HSPA2 IGFBPL1 IL21 INPP4B ISL1 ITGA5 ITIH2 ITIH5 ITM2B IVNS1ABP JAKMIP2 KCND3 KCNH7 KCNT2 KCTD12 KLF7 KLHDC8A KRT35 LAMA1 LAMC2 LBR LCLAT1 LCP1 LNPEP LPL LRCH4 LRRC25 M6PR MAMLD1 MAN1A2 MAP3K1 MAP3K13 MDGA2 MED13 MEF2A MEF2B MID1 MLLT3 MON1A MPP7 MRPL23 MTA2 MTMR9 MYBL1 MYOZ2 NCOA2 NDE1 NEBL NEDD4L NETO2 NEUROD2 NEUROG1 NKD1 NNT NOTCH2 NRG1 NUP54 OGDHL OLA1 OMG OR9G9 ORC4 OTX2 PABIR1 PALM2AKAP2 PAN2 PAX2 PBK PDE11A PDE2A PDE3A PHEX PICALM PIM2 PIPOX PLA2G7 PLEKHH2 PNOC POU2F1 POU3F4 PPP1R12B PRKD3 PTPRS PXN RAB28 RAB8B RASSF5 REN RFLNA RGS7 RHOBTB1 RNF157 RPS6KA4 RUNX1 RUNX2 SLC12A6 SLC13A2 SLC1A3 SLC7A8 SLITRK3 SMG1 SMYD3 SNAP91 SOCS2 SPAM1 SRF ST6GAL1 ST8SIA4 STRBP SYNPO SYT1 TAS1R2 TDRD7 TEKT4 TLL1 TLR8 TMC5 TMEFF2 TMTC2 TRHDE TRIM2 TRPC7 TSHZ1 TSHZ2 TUBB1 TWF1 UBE3A UPK3A UQCRC2 VASH1 VPS8 ZBTB5 ZFHX4 ZFR ZNF239 ZNF438 ZNF644 ZNF697

Column: Table_7.XLSX-Sheet1-Unnamed_7
Genes (23): CAB39L CBX6 CDH18 DCLK1 EDAR FOXL1 INA KLHDC9 MPP7 NOTCH2 NRIP1 OR10J1 PDE11A PDE3A PFKP PLIN1 PRELP RASA3 RBFOX3 SLC12A6 SNAI2 SYT1 TRPM1

Column: Table_7.XLSX-Sheet1-Unnamed_8
Genes (68): ARHGAP6 ARHGEF5 BAZ2B BCL11B BMP4 CDH20 CDK17 CDKL5 CHST8 CLOCK CTBP1 DDX5 DRD2 DSE DUSP6 ENC1 FAM124A FERMT2 FRMD6 GNAL GPR135 GPR160 GRIK3 GRM1 ITM2B KLF7 KLHL18 LOXL2 LRTM2 MAMLD1 MAP3K1 MLLT3 MRPL23 MRTFB MYBL1 NEDD4 NFYA NUFIP2 OTX2 PAX2 PDCD11 PDE11A PHF12 PIGQ PIGR PNOC PPARGC1A PPP1R12B RBM39 RFWD3 RHOBTB1 RUNX1 RUNX2 SEMA5A SHROOM1 SLC16A2 SLC38A1 SPRY1 ST6GAL1 TEF TRPC4 TSHZ2 VPS45 YWHAQ ZBTB40 ZFHX4 ZNF644 ZSCAN21

Column: Table_7.XLSX-Sheet1-Unnamed_9
Genes (231): AASS ABCG8 ABHD4 ABI2 ABTB3 ADAMTS10 ADORA2A ALDOB ALPK2 ALPL ALX1 ANGPTL2 ANK3 ANKH ANXA11 APLP2 ARF3 ARID5B ARPC2 ATP13A4 ATP8A2 ATXN1 BACH2 BAHD1 BAIAP2L2 BAZ2B BCL11B BMP4 BNC1 BTD CACNA1A CACNB3 CADM2 CASR CCDC120 CCDC80 CD300LB CD86 CDC42BPA CDH1 CDH18 CDH2 CDH20 CDKL5 CDKN2AIP CDON CHST8 CLSTN2 CLU CNP CNTN1 COL5A2 CWH43 CYP2R1 CYTH3 DAPL1 DBF4 DCLK1 DHH DHX8 DLG4 DRD2 DSE DYTN EDAR EEF1A2 EMD EML6 ENC1 EPDR1 ERRFI1 EVPL FAM110B FAM124A FAM167A FAR1 FCGRT FERMT2 FIZ1 FKBP4 FNDC3B FOXO4 FRMD6 FRS2 GABBR1 GADD45A GDF7 GLI1 GNAL GNPAT GPD2 GPR161 GRIK3 GRM1 GSTM4 HEPHL1 HES1 HIP1R HIPK2 HIPK3 HMGCS2 HNRNPUL2 HOOK2 HOXA4 HRK HUNK IL16 ILDR2 INA INPP4B ISL1 ITGA5 JAKMIP2 KBTBD8 KCND3 KCNJ9 KCNT2 KLHDC8A KRT20 LAMA1 LCP1 LRCH1 LRRC36 MAP3K1 MAP3K20 MED13 MEF2A MID1 MINAR1 MLLT3 MOCS1 MOSPD2 MRTFB MSTN MTA2 MUC15 NBEAL1 NCOA2 NEBL NEDD4L NHLRC2 NNT NRG1 NTF3 NTN5 ORC4 PAK4 PAQR8 PAX2 PDE2A PDK2 PER1 PHF12 PIGR PITPNM1 PJVK PKP3 POU3F4 PPARGC1A PPM1D PPP1R12B PRDM1 PRR15L PTPRS PURB PXN RAD54L RASA1 RASSF5 RBM39 RGS6 RHOBTB1 RSU1 RTN4 RUNX2 S1PR1 SEMA4G SEMA5A SH3D19 SHC3 SHPRH SLC12A2 SLC13A2 SLC16A2 SLC22A12 SLC25A39 SLC30A1 SLC35F3 SLC7A8 SNAP91 SOHLH2 SREK1 SSBP3 ST6GAL1 STMN1 SYNPO SYT1 TBX2 TBX6 TCEA3 TDRD7 TEF TGFB2 THUMPD2 TINAGL1 TLL1 TMTC2 TRHDE TRPM1 TSHZ1 TSHZ2 TWF1 UCK2 UNC93A UQCRC2 USP50 VRK1 WIZ WNT5A YWHAQ ZBTB4 ZBTB40 ZC3H12D ZFHX4 ZKSCAN4 ZNF367 ZNF644 ZNF652 ZNF697 ZNF804B ZSCAN21

Column: Table_7.XLSX-Sheet1-Unnamed_10
Genes (222): ABAT ABCC10 ACADSB ADAMTS2 ADAP1 ADORA2A ADSS2 AKT3 ALPL ARF3 ARHGAP6 ASB2 ASPH BAHD1 BCL11B BEAN1 BMP1 C14orf39 C2CD4A CAB39L CBX4 CBX6 CCT6A CDC14B CDC25B CDH2 CDK5R2 CDT1 CENPV CETN2 CHD2 CHST7 CLSTN2 CLU CNN1 CNTROB COASY COL6A1 COX11 COX7C CUL3 CUL5 CWH43 CYP2J2 DCAF11 DDX11 DDX5 DDX50 DHRS7B DIRAS2 DOCK11 DOHH DUSP1 ECSIT EHD1 EIF2B2 EIF5 EMD ERRFI1 EVC FAM167A FASN FBXL6 FBXO39 FDFT1 FGF8 FLYWCH2 FOXK1 FOXL1 FZD1 GABBR1 GADD45A GALNT13 GDI2 GIPC1 GLIS2 GLS GLYR1 GNA11 GOLM2 GRIK5 GRM2 GRSF1 GSTM4 GSTO2 HES1 HNRNPAB HSPA2 HYCC1 IKBKG IL17RA ITIH5 ITM2B KBTBD8 KCNT1 KCTD12 KCTD7 KHSRP KLF16 KLHL25 KLK10 LAPTM5 LENG1 LNPEP LRCH4 LRRC45 LTV1 MAFG MAG MAN2A1 MCOLN2 MED7 MOSPD2 MRPL20 MRTFB MTRF1L MXD1 MXD4 MYH14 MYL10 NCOA2 NEBL NEDD4 NEK10 NETO2 NEUROG1 NF2 NKAP NOTCH2 NSDHL NUP107 OGFR OLA1 PABIR1 PDPK1 PDPR PDXP PER1 PHF20L1 PLCB3 PLEKHH2 PNN POU2F1 PPP1R15A PRKACA PRKCE PRPF8 PSPH PWWP2B PXMP4 QKI RAB35 RAB8A RBM39 RBPJ RCOR2 RFWD3 RFX4 RGN RHPN1 RIBC2 RPS6 RRM2 RTN4 RUNDC3B RUNX1 SDHAF1 SEC62 SERINC3 SF1 SHPRH SKI SLC12A2 SLC25A11 SLC25A39 SLC26A7 SMURF2 SNAP91 SPI1 SREK1 STAB1 STARD7 STT3A STX5 SYN1 SYT1 TACC3 TBC1D22B TBCB TCEA2 TGFBR2 THAP7 TIAM1 TIPIN TLK2 TMCO1 TMEM79 TOP2B TP73 TRAF2 TRAFD1 TRPV3 TSHZ2 TUBGCP5 TYW1 UBE2I UCK2 UHRF2 USP22 VEZT VPS13C VRK1 WDR19 WDR73 WHAMM WNT7A YJU2B YWHAQ ZBTB4 ZCCHC14 ZDHHC20 ZMYM3
